Paper: PMC11304671
Source: Rummagene, which extracts columns of genes from supplementary tables. Genes are given as human symbols even where the study used another organism, and not in the table's order.

Column: 13046_2024_3142_MOESM1_ESM.pdf-6-Primers
Genes (5): ABCA1, ABCC1, ATP7B, B2M, TFEB

Column: 13046_2024_3142_MOESM1_ESM.pdf-7-Target
Genes (27): ABCA1, ABCG1, ACAA2, ACTB, ANKRA2, APOD, APOE, APOL1, APOL2, CNBP, CXCL16, CYB5R3, CYP39A1, CYP51A1, DHCR24, DHCR7, FDFT1, FDPS, GUSB, HDLBP, HMGCR, HMGCS1, IDI1, INSIG1, INSIG2, LCAT, LDLR

Column: 13046_2024_3142_MOESM1_ESM.pdf-8-LRP10
Genes (26): LRP12, LRP6, LRPAP1, MBTPS1, MVD, NR1H4, NSDHL, OSBPL1A, OSBPL5, PCSK9, PMVK, PPARD, PRKAA2, PRKAG2, RPLP0, SCAP, SCARF1, SNX17, SOAT1, SORL1, SREBF1, SREBF2, STARD3, TM7SF2, TRERF1, VLDLR

Column: 13046_2024_3142_MOESM1_ESM.pdf-10-AKR1D1
Genes (32): ANKRA2, APOA2, APOA4, APOD, APOE, APOF, APOL1, APOL2, CDH13, CELA3B, CNBP, CXCL16, CYB5R3, CYP11A1, CYP39A1, CYP51A1, CYP7B1, DHCR24, DHCR7, FDFT1, FDPS, GUSB, HDLBP, HMGCR, HMGCS1, IDI1, INSIG1, INSIG2, LCAT, LDLR, LIPE, LRP10

Column: 13046_2024_3142_MOESM1_ESM.pdf-11-LRP6
Genes (25): LRPAP1, MBTPS1, MVD, MVK, NSDHL, OLR1, OSBPL1A, OSBPL5, PCSK9, PMVK, PPARD, PRKAG2, RPLP0, SCAP, SCARF1, SNX17, SOAT1, SORL1, SREBF1, SREBF2, STAB1, STARD3, TM7SF2, TRERF1, VLDLR
